Paper: PMC9550807
Gene lists read by software from the paper's tables and supplementary files (Rummagene). Names were converted to human gene symbols, whatever the organism studied; row order is not kept.

Column: 41598_2022_21484_MOESM1_ESM.xlsx-Table_S3-Unnamed_6
Caption: regions with LOD scores higher than 1.2 in four of the families (Supplementary Table **S1**)  Supplementary Information
Genes (40): ZNF778, DNAAF11, PCDHAC1, ALX1, CHD8, CDHR3, ANKS1A, SLC22A2, PADI4, PCDHB9, MYO5B, PCDHB16, ZNF544, CDT1, PCDHB7, EMC1, IGF2R, PHLPP2, SRFBP1, C5orf22, TXNL4B, PCDHB12, CYB5R5, PCDH1, FGD4, PCNT, DNMT1, DEPDC5, SERPINB10, PNLIPRP2, PLIN2, MUC17, RNF217, PABPN1L, TCP11, HMCN2, PCDHB10, COL14A1, TCEANC2, GGT1

Column: 41598_2022_Article_21484.nxml--Gene
Caption: SNP genotypes (7**1**)  Fully penetrant, rare and low-frequency, exonic variants located in the candidate linkage and homozygous regionsSZT2TCEANC2CYB5RLGREB1ARAP2C5orf22SRFBP1PCDHAC1PCDHB7PCDHB16PCDHB9PCDHB10PCDHB12PCDH1LRWD1CDHR3ENPP2COL14A1LRRC6MASTLCHD8MYO5BSERPINB13SERPINB10FSD1SLC25A23DENND1CDNMT1NOTCH3NWD1MUC17
Genes (31): PCDHB10, CHD8, ENPP2, SERPINB10, PCDH1, SRFBP1, PCDHB12, TCEANC2, NOTCH3, PCDHAC1, C5orf22, COL14A1, DENND1C, CDHR3, LRWD1, CYB5R5, MUC17, ARAP2, DNAAF11, GREB1, PCDHB16, NWD1, DNMT1, SERPINB13, FSD1, SZT2, MYO5B, MASTL, PCDHB9, PCDHB7, SLC25A23
